Paper: PMC12217469
Source: Rummagene, which extracts columns of genes from supplementary tables. Genes are given as human symbols even where the study used another organism, and not in the table's order.

Column: 41467_2025_61175_MOESM4_ESM.xlsx-Supplementary_Figure_25-Unnamed_1
Genes (19): AIP, ASCC1, CFL2, CPA2, CYFIP1, DESI2, DPP7, FAM124A, MGAT4B, PRKCA, SEC24D, SEPTIN11, SLC17A3, SLC35D2, SSH1, TACC2, TRAPPC1, TVP23A, ZNF615
